Source: Rummagene, which extracts columns of genes from supplementary tables. Genes are given as human symbols even where the study used another organism, and not in the table's order.

Genes (68): CSF1, IL22, CSF3, IL4, CXCL16, CD40LG, IL13, SPP1, IFNA2, CXCL5, VEGFA, CXCL3, CXCL13, CCL3, IL17F, CCL18, LIF, CCL22, CCL8, AGR2, IL10, BDNF, BMP6, LTA, TGFB2, MIF, C5, CX3CL1, CD276, IL7, CXCL10, IL2, CXCL2, PLAU, CCL5, IL1A, IL27, CNTF, CCL24, ADIPOQ, CCL17, THPO, XCL1, IL17A, IL16, CCL13, NODAL, CCL7, LTB, CXCL9, CCL1, OLR1, CXCL8, OSM, IFNG, TNF, IL3, IL1B, PPBP, BMP4, CCL20, BMP7, FASLG, IL12B, CCL11, IL6, GPI, IL11
Column: 41598_2025_245_MOESM1_ESM.pdf-1-MSTN

Paper: PMC12075784
